Paper: PMC8713755
Gene lists read by software from the paper's tables and supplementary files (Rummagene). Names were converted to human gene symbols, whatever the organism studied; row order is not kept.

Column: pnas.2113568118.sd02.csv--Gene_name
Genes (546): GAB1, MYL11, MANBAL, TGFBR3, HAUS5, EXOC8, ASF1B, RIMKLA, HHLA1, TUFT1, ACO2, FAM110B, CAMSAP1, SH3D19, MSTO1, PCNX4, P3H1, IL17RA, ZDHHC1, AHRR, POP1, ZNF500, RLIG1, GPATCH1, NUBP2, GJC2, KIZ, MBNL3, COPS4, C6orf120, TENT5C, HK2, CXCL14, PFKFB4, TRPM3, TUBGCP5, PPIAL4C, CDH4, SLC25A1, OCLN, BABAM2, UACA, POLR3GL, PELI3, UNC13B, SP4, GIPR, ABHD12, TBC1D4, FAM50B, PRAF2, GPHN, ZNF518A, CLTB, TEFM, GRK4, PPIAL4G, SUGP1, WDR76, MTX3, MMGT1, ICOSLG, TYW1B, CBY1, TARS3, SRFBP1, SH3RF3, DZIP3, CLIP2, PCLO, HSPA13, EPS8, PPP2R3C, CTSC, C1QTNF6, JAK1, DRG2, GRINA, SOX2, ZDHHC2, TMED8, SNCB, YOD1, TRAIP, TNFAIP1, EARS2, DENND4C, DEDD, TMEM217, STAT2, WDSUB1, EFHD2, NHLRC2, SYTL4, MRPS22, KIF3A, FAM117A, MXRA8, KATNB1, PDXP, ATG7, PCID2, GATA4, TNS3, ZNF367, SYNE3, CREG2, ZBTB18, CHIC2, HACD1, EXT2, ZNFX1, TSKU, EYA4, SLX4IP, RAD51, KCNJ5, HK1, SMAD9, B3GAT3, C4orf36, FAM3C, ARMC5, BBIP1, NAPEPLD, TM7SF2, SEMA4C, CLPB, RPF1, PHYH, NOC4L, DDX31, KLHDC3, TNIP1, TATDN3, PRRC1, BIRC2, PTOV1, GMEB1, DYNC1LI2, FXR2, ADAM15, HYKK, CHTF8, LIMD2, TUBGCP2, MCCC2, C2CD4B, ALAD, PCGF3, HS6ST1, SGK1, RNF2, LAYN, PTPN9, CENPT, ZNF445, VSTM2L, CNTRL, SLC35F3, ADARB2, TTC9, PLOD2, ASB8, CELF5, ZBTB2, TMEM141, CNTROB, CNNM4, DIPK1B, CDC40, SCRT2, ANXA6, WWC1, DDAH1, BBS4, TFE3, CNOT8, UAP1, ZMPSTE24, PSMD9, FRAT1, ECEL1, NFASC, TUSC1, CDK5, CIAO3, POLD1, AFG3L2, ZNF426, CCDC92, LBH, NFYC, USP25, EMX2, WDR35, SCAMP1, PIGT, KCTD6, PAG1, LRRC75A, CDKL5, FAHD2B, NDUFB5, ATE1, TRNT1, LINGO3, RAB3GAP2, TNFRSF11A, IQGAP3, PDE9A, NFKBIZ, HDAC6, RHBDD2, FGD1, CUL4A, TMEM209, BTD, ZNF639, HOXB7, LIN28B, MTMR9, TUB, PCSK5, CRTC2, ARHGEF39, TAOK2, ECD, ITGB4, CETN3, BICC1, MYO5B, RASSF7, STX18, DCAF11, TMX4, OTUB1, NSUN6, ELK3, RRAGC, PNRC1, ITGB8, PIP5K1A, DENND5B, HACD2, SGO1, H6PD, RPE, CCNF, BATF3, RAB18, DDHD1, GALNT7, ALDH3A2, ECT2, SMO, TGM2, TAB3, TCTN2, PRSS12, ZNF324B, ZMYM3, E2F6, DDX49, CNTLN, ZNHIT3, FOXP4, ATP2C1, RER1, DCAF8, PICALM, FANCM, TSSC4, FDXR, ERICH1, IKZF5, ARNT2, PARP4, CCDC181, AGFG2, ARMC1, ACADS, PTCH2, PGF, TCERG1L, RARS2, STAT1, RDH14, PAM, ENPP3, ADAMTS15, MLLT10, CD55, KNSTRN, POLR3G, DNAAF9, ZCCHC7, AMN, TYW1, HIVEP1, ABCC9, RHOQ, NCSTN, RECQL5, ZNF273, PDPN, IER2, MYLIP, CWC27, FUT8, NFIA, LONRF1, PGR, MIER2, ZNF260, UNC50, EXOG, DOCK8, CPNE5, PSD, LSM14B, IMPA2, DMAC2L, SIRT7, SNAP91, FAM120C, MORN4, USP21, ARFGAP3, CCDC14, ABCA5, GCAT, PGM2, NIBAN2, MAP2K3, ZSWIM5, FBXO45, TMEM115, MTX1, REX1BD, P3H3, FBXO34, PDRG1, PMM1, NDE1, TSPAN17, BBS9, GSK3A, SLC30A1, WBP2, ZMYM1, ZNF358, COMT, NT5C, RAB3IP, EIF4A1, B4GALNT3, EDC4, PTPN1, SLC26A6, SEL1L3, GM2A, GHR, FBN1, XRCC4, GDAP1, LRRC3, TSC22D1, CCDC120, ARHGAP35, PAX3, GAN, FRYL, PRKAR1A, SMUG1, SLC35B2, RPS6KC1, ACP6, RBPMS2, CXorf38, CUL1, ZC3H18, ELOVL2, BTN2A1, BDP1, CNNM1, SESN3, COA1, CARS2, SLC35F2, MAP2K5, CHCHD6, DRC4, USP6NL, CYB5R1, TMEM129, RASSF5, NRP1, WDR11, SCAPER, RRP9, INSRR, KIAA0319L, MIGA2, HARS1, MED10, FKBP8, GZF1, ZNF142, DTX4, KCNQ3, EDRF1, CACNG7, ETFRF1, VPS54, VGLL4, ARMH3, COPG1, CRY1, ZNF717, TM9SF2, SOS2, SIRT2, SLC27A1, AREL1, RBM12B, MAP4K1, TTC4, COBLL1, TMEM14A, CLVS2, MCM9, SCYL1, ZNF697, SUDS3, TNFAIP8, IRX3, YKT6, ENDOD1, GFI1, LMO3, SLC35F5, SMIM10L2A, NEBL, MED12L, UHMK1, KCTD2, PLIN2, GSX1, TRIM45, LYL1, ZNF770, MRPL54, TPD52L1, SLC30A3, ZDHHC3, EFCAB14, ATF7, EPC1, DNAJC3, TAPT1, SKA3, SORBS2, TMEM161A, C1QTNF2, USPL1, ERI3, EMILIN2, ANKK1, SPATS2, CTU2, ZNF395, BLOC1S2, COLEC12, H3C8, USP44, ASTN1, VPS4B, GPRC5B, TYSND1, ZNF585A, SFXN4, MAP6, MED9, SDF2, ENTPD8, OSBP2, OXCT1, FAM53B, ZDHHC9, TNKS2, SNX13, SLC39A8, USP30, NIF3L1, NDUFV2, ABHD18, TUBGCP4, PDE8A, AMT, CRIM1, NCAPH, NGEF, RTP5, ZBTB39, PPWD1, SLC66A1, SNAPC5, NUP93, GABRQ, PROX1, TCTN3, PRSS23, SETD4, FBXW8, TCEAL1, SEC16A, POP4, ELL2, ELMOD2, CPT1A, PCDHB15, DCLK1, HES5, OGG1, SLC1A6, KCNB1, UBAP1, LMAN1, AHNAK2, C21orf58, CDCA4, IGFBP2, TMEM138, CACNA2D1, ZSWIM9, TMEM70, FRRS1L, NETO2, DCLRE1B, FOXL2NB, HMGCS1, PCGF1, TBC1D23, TBC1D22A, FGF2
